Paper: PMC10036284
Gene lists read by software from the paper's tables and supplementary files (Rummagene). Names were converted to human gene symbols, whatever the organism studied; row order is not kept.

Column: 10549_2022_Article_6801.nxml--Gene_names
Caption: linear correlation between CCNB1 mRNA expression and the expression of EMT-related genes, including N-cadherin, GSK**3**  Correlations of CCNB1 expression with mRNA and protein expression of the epithelial–mesenchymal transition (EMT) and matrix metalloproteinase (MMP) related genesCorrelation valueEMT-related genesE-cadherinN-cadherinP-cadherinTGFβ1TWIST1TWIST2ZEB1ZEB2NFKB1GSK3BCTNNB1MMP-related genesMMP1MMP7MMP9MMP11MMP12MMP15MMP20MMP25
Genes (15): MMP1 ZEB2 MMP11 MMP9 MMP7 CTNNB1 TWIST1 MMP15 MMP20 MMP25 NFKB1 MMP12 TWIST2 ZEB1 GSK3B
